Source: Rummagene, which extracts columns of genes from supplementary tables. Genes are given as human symbols even where the study used another organism, and not in the table's order.

Genes (6): GFAP ID2 MAP2 SOX2 TH VIM
Column: 41598_2018_Article_32400.nxml--Marker
Caption: incubation in 2% serum or treatment with all-trans-retinoic acid (RA). A treatment dose of **1**  Neuronal markers expressed in differentiated SH-SY5Y cellsSynaptophysinMAP2ID2vimentinSOX2GFAPSatBTH

Paper: PMC6162312
